Source: Rummagene, which extracts columns of genes from supplementary tables. Genes are given as human symbols even where the study used another organism, and not in the table's order.

Genes (8): CDKN1A ADM TGFB3 TFRC GPI CITED2 CA12 HK2
Column: v1.xml-Table_2-Symbol

Paper: PMC2796602
